Gene lists read by software from the paper's tables and supplementary files (Rummagene). Names were converted to human gene symbols, whatever the organism studied; row order is not kept.

Genes (5): GAPDH, PGK1, PFKFB3, PFKM, PGAM1
Column: 41419_2022_5449_MOESM1_ESM.pdf-94-PFKL; 41419_2022_5449_MOESM1_ESM.pdf-94-PFKL_1
Caption: at least three times. Full scans of original immunoblots are displayed in Supplementary Figure **6**  Supplemetal information

Genes (6): GAPDH, PKM, LDHA, PGAM1, PGK1, PFKFB3
Column: 41419_2022_Article_5449.pdf-15-Unnamed_0

Paper: PMC9701207
